Gene lists read by software from the paper's tables and supplementary files (Rummagene). Names were converted to human gene symbols, whatever the organism studied; row order is not kept.

Genes (12): ATF2, CEBPB, E2F1, EGR1, HDAC11, IRF1, IRF7, JUN, NFKB1, RELA, STAT1, TBX21
Column: 41541_2025_1135_MOESM1_ESM.pdf-1-Unnamed_2

Genes (10): CALCA, CCL2, IL10, IL13, IL17A, IL2, IL4, IL5, IL6, IL7
Column: 41541_2025_1135_MOESM1_ESM.pdf-2-Unnamed_0; 41541_2025_1135_MOESM1_ESM.pdf-4-Unnamed_2; 41541_2025_1135_MOESM2_ESM.xlsx-Fig_4D-F_Supp_Fig_4A-log10_transformed_values; 41541_2025_1135_MOESM2_ESM.xlsx-Fig_4G-I_Supp_Fig_4B-log10_transformed_values

Genes (9): CALCA, IL10, IL13, IL17A, IL2, IL4, IL5, IL6, IL7
Column: 41541_2025_1135_MOESM1_ESM.pdf-7-GM-CSF

Paper: PMC12041602
